Paper: PMC11590348 (part 1 of 2)
Gene lists read by software from the paper's tables and supplementary files (Rummagene). Names were converted to human gene symbols, whatever the organism studied; row order is not kept.

Column: 12958_2024_1324_MOESM2_ESM.xlsx-Sheet3-Table_S2_Gene_ranking_within_modules_for_further_analysis_in_the_GSE75010_and_GSE73374_datasets
Genes (1079): ZBTB2, MB21D2, ADARB1, DARS1, F11R, SYDE1, PLAAT2, HMGN3, SARAF, BTNL9, SLC2A5, ACSF2, SLCO4A1, TNR, SLC35F2, BCAR3, POFUT4, OR51B4, GAP43, BRAF, MYO7B, ACO1, ABCB4, SNX27, KRT15, ENO2, PSMC5, KRT20, MBD2, BCL6, ACP3, UBB, SEMA4C, APOL4, TMSB15B, PIK3AP1, PKM, PTPRG, HTRA4, CA4, MICAL3, STK24, RIMKLA, GUCA2A, SEMA4B, CCDC50, DRP2, GPX3, HCAR2, IER3, IPPK, KCTD9, PRRG3, ARL4C, ZNF157, PMAIP1, DNM2, RDH13, SFXN3, CNOT8, CST6, DCP2, TMEM102, RAB17, PDCD6IP, JPH1, DR1, CCNB3, NUFIP2, AP3S1, FGF9, FOXN3, CARHSP1, IPMK, ENO3, TSPAN15, PHYHIP, TMEM107, BICD2, DYRK2, OR7D2, CBFB, SCN2A, ABCC2, OTUB2, TGM1, ICA1, LANCL2, KCNMB4, FHL2, ATMIN, RMC1, PDLIM4, TMEM220, CALM1, MAP3K9, SRSF9, DYNLL1, COQ9, SREBF1, HERPUD2, SLC17A5, SUPT7L, TLCD5, SMIM43, GAPDH, GBE1, HNRNPK, ACSM5, CSNK2A2, COG3, AMPD3, SLC10A1, TMEM167B, SLC25A30, APMAP, ZNF703, SLAMF1, STK11IP, MFN2, SLC16A1, TMT1B, DYNC2I1, GCLM, GCSH, SMARCA1, ASAP2, PPP1R3B, NOD2, TRAM1L1, USP46, SSR1, NPC1, KCTD3, FOXJ3, C6, AACS, PDLIM2, SCNN1G, TKTL2, CEP72, PLOD2, TRAK2, MYCN, ERLIN1, SLC20A1, SDSL, CNNM4, SLC11A1, AIDA, GLIS3, EFNA1, HMGN1, CCR7, SLC35A2, CCK, CPEB4, REEP4, SLC2A12, TKT, POSTN, CYTH3, IL27RA, RCOR2, RALYL, TPTE2, PPEF1, SLC52A1, JUNB, CSHL1, STON2, UBAP1, PDHA1, VSNL1, CXCL6, OR51B2, SNX32, ESRRG, SLC30A10, EIF4ENIF1, MIF, GJB2, RIOK1, MTUS1, CEBPG, NRIP1, NFKBID, TSC22D1, CLIC4, EZR, SPRY3, OAZ2, DLX5, HADHA, HIBADH, POLR3H, ITGA5, TDRKH, ZMYND8, TSPAN3, PDIA3, SLC4A4, SLC5A3, LRP2BP, GALK1, OCRL, WBP1L, DSP, PPP2R5A, CXXC1, TNIP2, UGP2, ACE, RAB25, H2BC21, LEPROTL1, PDE5A, ADAM32, FAM43A, PRKCH, APBA1, C12orf75, MAPK8, RNF19A, SPTLC3, RNF24, TRIM24, KATNIP, SH3BP2, ITPRID2, EML4, KIF17, KCNIP3, DACH1, LBH, DNAJC1, GSTZ1, NARF, DUSP1, UNC5CL, MAN1C1, FPGS, TMTC4, EFHD1, ARRDC3, SPON2, ATG7, TK2, FAM184A, HECA, CALM2, GPT2, HERPUD1, NAXD, G6PC3, IGSF8, TAB3, TUBA4A, FSTL3, PIM2, SLC18B1, ABCA12, SPAG4, ALKBH5, MYOF, S1PR3, FOSL2, UBASH3A, EIF1AD, CYP11A1, ZC3H12A, PIK3R1, KLHL12, OXSR1, LAIR2, JPH2, ADIPOR2, LSR, ARID3A, KLRD1, TMEM178A, ZNF614, ZNF132, TMPRSS3, TSPYL4, ADIRF, P4HA2, BASP1, SOX6, SCG2, IL38, ERP44, TIPE1, MAGEA11, INPP5K, MME, CTLA4, NSMAF, ZNF266, BMERB1, ITPR3, RAB15, PLPP6, DNALI1, ELMO1, YWHAZ, HRH1, COL17A1, MAD2L2, SAV1, YPEL4, ABCD3, HLA-E, LY6D, ANKRD37, PREP, APBB3, SEMA3D, CEP85, ABHD6, GMPR2, TMEM45A, PJA1, ORMDL1, TSC22D2, JUP, MIDN, EIF4A3, ATP1A1, NQO2, MIDEAS, EAF1, STRN, CYREN, RHOF, ELL, IQGAP1, NLRP7, ADAM9, HNRNPA0, FKBP8, CRCT1, PAM, MTCH2, GSK3B, SEMA6A, PISD, HES1, B3GNT2, TMEM168, DDA1, PTBP3, MGAT3, ZBTB25, GREM2, CLDN10, PPP1R12C, PTHLH, EPHB4, AKR1B1, KIF2A, MAK, TMEM139, IFNAR1, GALE, NFKBIA, SLC16A3, EXOC2, VEGFC, CD63, ANXA4, YTHDC2, ZFAND5, PPP1R35, PLAAT4, SOCS2, LANCL1, PTPRU, SLC6A17, NPFFR2, INHA, KCTD4, RUSC2, EPHA1, ATG12, ESRP1, ANKRD23, DSN1, HACL2, SRPK2, SNX33, IBSP, MTFP1, STPG4, CAPN11, SERPINE1, LIMK1, GALNT2, AFMID, PAGE1, KCTD11, CSRNP1, FAM13C, VAMP8, AIF1L, RARRES1, RBM22, OXGR1, SUV39H1, ANXA5, SDF4, SPATA9, SLC60A1, VEGFA, NAGK, BHLHE41, ELOVL5, HEY1, LCP1, PRKAB2, FANK1, ELF4, C9, AQP11, TNFAIP2, LSM10, HDHD2, C8orf33, P3H2, PAWR, DAB2IP, CX3CR1, TMEM138, GRHL3, GSTA3, SFR1, ACSS1, CBR1, PLBD1, ZNF114, ACVRL1, MLH1, MAP2, STC2, CYB561A3, P2RY2, CEMIP2, WIPI1, IDS, TMEM38B, CLCN5, LIMCH1, PFKL, FMO3, BNIP3L, BACH1, CLIC5, EML2, RAB8B, SYNJ2, KIF1B, TRIM14, CLDN1, EFNB1, PSMD8, FLT1, WFS1, PLA2G10, FANCE, CSNK1E, KYAT1, ARMH4, ARL4A, PTGIS, COIL, PTP4A1, NDEL1, GRIA4, NOX1, RHOB, GSE1, TMEM179B, SH3BGRL2, PFKFB3, STK17B, SLC2A1, SIK1, DHRS2, PI3, PTPN1, RNF150, GPCPD1, TLE6, TES, PCP4, HILPDA, NCEH1, MOB3A, MAFF, HSD17B1, HPS3, SH3RF1, CCDC71L, UBE2Q2, TPPP, EPS8L1, EDEM2, MAP3K8, SLN, SCD, IL1RAP, SHC3, SPESP1, TMCC2, WWTR1, SLC19A3, TSPYL2, RDH10, ZNF554, HPCAL1, MED13L, NTRK2, RIN2, PADI1, SPOCK2, PIK3CB, ITGAE, ZP3, SLC2A14, MMD, MORC4, MGAT5, NR2C1, CSF2RB, LONRF2, APIP, FAM156A, SLC2A3, ZFP41, NDRG1, UBALD2, B4GALNT2, SFMBT1, STRIP2, NLRP2, PLPP3, ITPRIP, FAM163A, ISLR2, AMOTL2, PCCB, BTG2, NOS2, VMA22, CHRNE, RHBDD2, ARRDC2, PPP2R2C, PARD3, TPI1, CLC, ANG, DAB2, COMP, ZDHHC16, MED12L, MS4A4A, CHKA, CYB5R1, SRPX2, LRRC42, MOB3C, CIMAP3, KHDRBS3, FAR2, SERTAD2, RAB3D, TPTE, MID1, PEA15, RBBP4, TMEM81, USP25, NNAT, VTCN1, HSPA2, SET, SINHCAF, HSD17B14, ELL2, IPO13, PLEC, SETDB1, ANK3, SLC38A3, NSMCE3, CKMT2, RMDN3, MYO1A, TBC1D22A, FAM120AOS, RAPH1, MRI1, MACIR, EPHB3, PRKD3, NECTIN4, UBASH3B, DDX5, LMAN2L, DOCK8, CP, PLAAT3, ARPC5, CDKN1B, GFOD2, FAM107B, GSTA5, SGK2, SLC1A6, HMOX1, SLC28A1, SERPINB9, C16orf46, SLC9C2, PAPPA2, LRIG3, IFT25, ADORA2A, STAT5A, ABCA4, PSMG3, SRD5A1, LEP, TRPM6, SEC14L2, VCP, PAK2, EFHD2, PRRG4, KIR2DL4, CEBPA, ZFAT, EFNA3, HS6ST1, RNF185, CCDC127, VDR, PGRMC1, SWAP70, C6orf89, TPD52L1, FKBP1A, BAD, XPNPEP2, ENG, CHPF, SAR1A, CCSAP, ALDH4A1, OVGP1, GRHL1, FGD6, SASH1, ZFP36L1, BTBD3, SNAI1, MSRB2, UBL4A, GADD45G, GCNT4, ERCC6, OPRK1, BMPR2, HK1, SMURF2, KRT19, PHACTR2, PTPN12, OSMR, SEC22C, SYN3, MRS2, MAFG, SH3BP5, GSTK1, SEC61B, PARL, CDYL2, GABARAPL1, SYNPO2L, PDE7B, M1AP, P4HA1, POLR2H, SH2D3A, ARL5B, DUS2, EIF3F, PCBD1, CFAP263, CYP26A1, TRAF3IP2, WDR11, KDM4A, TMCC3, TOR1B, NPNT, GSTA4, PDK1, INSIG1, WWC3, IL37, KRT17, EDNRB, MXI1, SLC6A8, NFIL3, LRRC32, FBXO22, QPCT, MFF, C3orf52, ADSS1, DNAJB2, IL13, IDE, KCTD10, TRIM58, ZNF135, DOCK1, NPR3, DDIT4, ICOSLG, TACR3, IRF2BPL, AQP1, LONRF1, LRRC1, ASTE1, CNPPD1, RBM47, ARNT2, SLC60A2, CACNA1D, ZBTB4, CCBE1, GSDMB, PITHD1, RANBP10, RASEF, AGPAT5, SLC25A27, GOT1, BTD, SNX9, ASAH1, ELF3, MAML2, CAP2, EIF4H, ASB2, HMGB3, RNF149, PLCXD2, SUN2, KLF4, SIPA1L1, LDHA, KIAA1217, TXNRD1, PACRGL, DESI2, CDK19, NEURL1, H1-6, TIMM29, ZNF331, DNM1, GALNT18, FLNB, B4GALT5, FAM124B, MACC1, HEXB, SERPINA3, ADCY7, CYP2J2, ST7, SLC11A2, CPLANE1, CRH, NEBL, PLEKHA1, SLC35A3, S100A6, SYT17, ILF2, ABAT, ALPK3, ANXA6, GSN, VIT, EPM2A, RASSF8, EPHX3, PRELID2, AVL9, NT5E, PIGX, CHST10, SLCO2B1, KMT2E, GDPD3, QSOX1, ABCG2, ALDOA, PTTG1IP, CRYAB, ARHGEF4, XPR1, KIT, UPK1B, RBM3, MCCC2, ZNF175, SDF2L1, MXD1, GPR146, FBN2, PRSS8, OR51B5, ABCA1, CLINT1, SEMA7A, ALLC, LTBP1, SELE, CFAP53, SERTAD4, HSPA9, GORASP2, HK2, EPHB6, TRIM40, RRS1, MIIP, ST3GAL4, IGSF3, INHBA, RAB39A, GPER1, MEPE, TUSC1, ING1, S100A3, RCAN1, ARLN, DSE, ERO1A, WDR91, BNIPL, SAMTOR, ABHD3, TPRG1L, APBB2, FABP4, KLHL3, GATA3, DONSON, TNFAIP8, HINFP, PFKFB4, VASN, ATRN, RFK, SH3PXD2A, ADAMTSL1, UBE2D4, GDF9, FOXJ2, PLIN2, NFE2L2, TNFRSF10D, CYP4V2, TGM2, MLPH, GPR17, ERRFI1, RSPH3, C11orf68, CIART, SOD1, PROM2, LTF, AKIP1, MAGEA6, PDCD4, RRAGC, PRKAR1A, SOCS3, CAP1, SPICE1, AP1M2, SLCO2A1, LYN, UFD1, EID1, CEACAM5, ZNF395, KCNK5, CRKL, ANKFY1, INPP5B, TACC1, DDIT4L, PATJ, RETREG1, NANS, CYP8B1, SEC23A, AKAP13, PLEKHO2, AIP, FAM20B, HEXA, ARSK, COG4, GLRA2, FRMD4A, CLEC1A, LACTB, PFKP, EEPD1, MTHFD1L, PLPPR4, PSEN2, GPR32, BHLHE40, PNRC2, CYRIA, CARD16, ZCCHC2, AK4, SNX12, TREM1, HHAT, NEK11, SDC4, MACO1, FAM120A, AIG1, MLLT10, SUMO3, LRRC8A, KRT23, LHFPL1, ECM1, DNAJB6, LRATD2, PRRG1, EBI3, WWC1, LSS, DEPP1, CAPNS2, TRIP10, SEPHS1, IL36RN, GNPTG, MEF2A, KDM3A, TMEM184A, NEDD4L, SCARB1, FXYD3, PTPRR, RALGPS1, TMEM106C, LIN37, HSD11B2, POU6F2, STEAP3, PPL, PKP2, S100A7, SOX7, LHX2, RGS16, KCNK1, PIP4K2A, ERGIC1, FXN, SIRT7, SLC68A1, ZNF555, SIGLEC6, NEK6, CLIC3, CELSR1, ANO1, FRMD6, MTMR4, RAC1, SNAPC1, ATP9B, CORO2A, SLC7A9, KLHL42, PROCR, BRWD3, FOXRED2, HTRA1, FKBP2, GRIK2, DNAH11, ZFYVE26, SCMH1, CLTC, TECR, KLF11, LIMD1, KLF3, TPBG, TRPV6, PLPP5, EGLN1, BCAT2, LIN54, DDR1, PPP1R15A, TTI1, PKD2, MBD1, ASPHD2, NOCT, SRXN1, ZC2HC1A, ATP6V0B, DIO2, RS1, SMCR8, PLEKHA6, L1CAM, STRADA, UBC, CPOX, HMGN2, PMEL, ELK1, SMPDL3A, C5orf46, CDO1, PGK1, ZNF581, TBC1D9, CRLF3, SDHA, VWCE, GLUL, YKT6, STYK1, MTSS2, DEGS1, DNASE2, DUSP4, RASL11B, ZNF215, OR2W3, TMEM59, RHOU, SCN11A, LYPD3, AKAP12, PPP1R16B, THSD4, MAT2A, CERS4, STAM

Column: 12958_2024_1324_MOESM2_ESM.xlsx-Sheet3-Unnamed_4
Genes (333): NCOA1, KRT5, SFRP1, IL1RAP, STAB2, ST7, UPK1B, ZNF644, TGIF1, QSOX1, SCAI, BRI3, METTL8, PTHLH, CCDC174, GPR148, TAOK3, LGMN, CEP68, ACSL3, TSPAN9, CCR1, NOG, ARL4C, GPAT3, IRS2, REPS2, ITM2B, BIN2, ZSWIM8, ZNF75D, KRT19, PGAP1, SH3BP4, RPS17, DAPP1, HEXB, HPGD, PRELID2, RPL9, FASN, STC1, CDS1, IL18BP, LAIR2, CYB5R1, ARHGDIB, EPB41L3, SETD3, FHL2, FAT1, DHTKD1, EPB41L2, CLDN4, GNRHR, NRIP1, MAPK1IP1L, RCC2, BAIAP2L1, DCXR, IL17B, OXSR1, RPS23, KRT7, NXT1, MMP19, LYRM7, GATA3, PPARG, CDA, SPATA25, FBN1, CRACDL, IQCK, SDC4, HAS2, CMTM4, SYN3, CSRP2, RGS11, GPC4, NINL, TRIB1, MME, ZNF843, TNS4, ARHGEF5, JUP, EFNA5, LRSAM1, OVOL2, SEPTIN7, CMIP, POPDC1, SSH2, COQ9, CSN1S1, PLAAT2, PIPOX, UBL3, FSTL3, ZNF114, HMOX1, LCP1, MED13L, CXCR6, CDC42SE2, ATP13A4, CDC42EP1, KLF5, IL17RE, DOCK3, AXIN2, CNGA2, IRX2, UGCG, HMGB3, PTGS2, RASGRF2, FN1, KLF8, RNF19B, FERMT1, JPT1, NTAN1, AOC1, F11R, RNF181, PATJ, ARHGEF11, STC2, GYS1, ALOX5, RPS27L, ARHGEF6, ART4, TEX19, CNTNAP1, ERP27, ACKR2, MKRN2, FLT1, PHTF1, APMAP, DMBT1, WWC3, FSTL1, PTGES, TAMALIN, PDCD1LG2, CTAG2, ACOT11, ZNF440, CA2, NLGN1, PRC1, ARHGAP12, EBP, SARM1, OSR1, LSR, KCTD11, RFK, ADAM9, WFDC11, DSEL, CD9, PALMD, ROR1, PRPSAP1, EFNA1, PCDH7, SVIL, GALR2, TSPAN13, WBP1L, MEX3D, TEAD1, DSC3, TTC22, DND1, DUSP9, MAOA, KANK4, CRKL, CYB5R2, GRAMD1A, RASEF, VIT, TMTC2, KDELR2, MXI1, UBTD2, TOM1L1, GALNT6, S100A10, PLK2, JPT2, HS3ST3A1, LIN28A, ARMC10, TIAM1, CCNC, CCL20, LPCAT1, CHIC2, DPP4, GLIPR1, ZNF254, MAPK8, EGLN3, DAW1, ENTPD2, MRTFA, EPHB3, CXCL8, FGFR1OP2, EEF2, FRMD4A, CNEP1R1, PTN, CHML, DHCR24, NECTIN4, GPR87, ABL2, TP63, EMP1, ISM2, ARRDC3, MATN2, TPBG, SASH1, TRIML2, PTGFRN, MFAP5, SYT8, SIAE, ANO4, MAP3K21, TMEM220, ESX1, PORCN, YBX3, WSB2, RHOU, DSC2, NOTUM, KRTAP3-3, NRN1, BRIP1, ASPHD2, TBL1X, FIS1, TACSTD2, MBNL2, RNF217, ZFP2, NOS3, AVPI1, CTPS1, TAAR8, CDC6, SRSF8, ADAM19, DSP, LHX9, RPS6, LRRC20, ADAM28, ASPH, ARHGAP6, FBXL7, CDX4, SEC31B, FGFR2, LVRN, AQP9, SNAI2, LRTM1, ADAM20, RPL38, MYOF, TMOD3, RUNDC1, SCEL, BMPER, OLR1, SSTR2, MCCC1, ESYT2, SPATA18, LRRC32, GALNT3, HTRA4, CLNK, LTBP1, WDR45, RNF144B, LLGL2, HTRA1, TRIM21, PAPPA2, JAK1, ITPK1, PTK2B, G2E3, TRIM29, RPL11, HNRNPC, ANGEL1, TPM1, ADGRE5, DDRGK1, NECAB2, ENTPD6, CCNG2, PLBD1, NAV1, DSG2, RPL8, ZNF25, KRTAP10-7, MPZL1, AIF1, UGP2, STAC3, OXCT1, KRT24, DOCK5, PPIA, TES, FTSJ1

Column: 12958_2024_1324_MOESM3_ESM.xlsx-CytoscapeInput-edges-blue_ST1-Table_S3_Interaction_weight_information_of_genes_in_the_blue_module_of_the_GSE75010_dataset; 12958_2024_1324_MOESM3_ESM.xlsx-CytoscapeInput-edges-blue_ST1-Unnamed_4
Genes (923): PRKAB2, EGLN1, MIDN, DUS2, EFNA1, LIMK1, EFNB1, MAT2A, SOX7, KLF4, SERPINE1, SDSL, ATMIN, TIPE1, ASAP2, IL13, S100A6, RFK, CYP26A1, LHFPL1, OR51B4, S1PR3, RUSC2, SPON2, CYP11A1, TAB3, MME, VIT, CLCN5, CDO1, IPMK, PRELID2, ABCA4, ECM1, CYRIA, SIPA1L1, PTP4A1, EPM2A, TMEM45A, PGK1, MAFF, SH2D3A, RAB3D, RCOR2, SH3BP5, CYB5R1, SLC4A4, NOD2, CDK19, ASTE1, HMOX1, ING1, CD63, GDPD3, MCCC2, BTG2, EXOC2, INSIG1, DNAJC1, H1-6, RHOU, STRIP2, MXD1, KLF3, SNAPC1, CCDC71L, FRMD6, NOS2, FOXJ3, KHDRBS3, WFS1, BRAF, PPP1R16B, ABCB4, APBB2, CEACAM5, RHOB, TRAK2, BASP1, SLC25A30, CTLA4, MFN2, GFOD2, TNFAIP8, PGRMC1, PDK1, ASPHD2, SAMTOR, ACO1, IL1RAP, SLC11A1, ARID3A, SH3RF1, TRIM24, HMGN3, HERPUD2, FANK1, DEGS1, SEMA4B, COG4, PKD2, ARL4C, HPCAL1, CLC, ZFP36L1, MYO7B, ZCCHC2, SDHA, CXXC1, IER3, PROCR, OPRK1, CFAP263, VEGFC, MACIR, RIOK1, DIO2, LTF, SASH1, P4HA2, IRF2BPL, PDLIM4, SSR1, FKBP1A, C9, WWC3, BTNL9, HERPUD1, MBD1, APMAP, DRP2, PCBD1, SLC19A3, CA4, BACH1, ELF3, SLC16A1, GOT1, VDR, SLC60A1, DARS1, PARD3, SNX27, NLRP2, EIF1AD, ARL5B, RALGPS1, GALNT18, ABCA12, SNAI1, STC2, SET, NTRK2, CEMIP2, MAK, PLEC, TDRKH, RNF149, SRD5A1, KDM4A, MACC1, SLC1A6, KIF1B, RHOF, MMD, ST7, MAPK8, TMEM138, CAP1, BTD, PPP1R3B, PLAAT4, ADIPOR2, HSPA2, SELE, CHKA, SLC25A27, PIK3R1, ENO2, UFD1, THSD4, TACR3, GALNT2, RDH13, ELF4, TMEM184A, TIMM29, SYDE1, PLPP6, ELMO1, GRIK2, FOSL2, LRRC1, SCD, SCN11A, PISD, WWTR1, WBP1L, ARNT2, CORO2A, KCTD9, SRPK2, CIMAP3, MAP3K8, PACRGL, PPP1R15A, MGAT3, ACSF2, SRPX2, ALDH4A1, UGP2, PLBD1, PMEL, MEPE, DNAJB2, TMTC4, SH3PXD2A, RASSF8, ANKRD23, KCTD11, KIAA1217, IBSP, FBXO22, RAB8B, HNRNPK, EID1, PCP4, SLCO2A1, TLE6, BNIP3L, RIMKLA, PDCD6IP, HSD11B2, AK4, MLLT10, LANCL2, SERPINA3, JPH1, FXN, TRIM58, PARL, PLEKHO2, CLDN10, MED13L, SLC35F2, SLC30A10, SDC4, RNF185, NDEL1, OAZ2, MIIP, SH3BGRL2, C5orf46, IFNAR1, GORASP2, PTPRU, MORC4, CCR7, ACVRL1, OXGR1, CLINT1, FLNB, RHBDD2, SH3BP2, DAB2, ADARB1, OTUB2, NFIL3, ELL, SEPHS1, IDS, STYK1, CLIC3, TRIP10, LONRF1, CYP2J2, AIDA, ERLIN1, BTBD3, RALYL, GATA3, PSMG3, ALDOA, ABCG2, SUN2, COG3, B4GALT5, SLC2A1, KLHL12, EPS8L1, KIF17, SLC38A3, ITPR3, BNIPL, HIBADH, DUSP1, PTTG1IP, SCG2, SEMA4C, VWCE, OR51B5, SPAG4, FAM107B, KIR2DL4, DAB2IP, JPH2, UBE2Q2, GSTA5, EPHA1, MYCN, NCEH1, GPCPD1, AQP1, TMEM106C, PSMC5, PDHA1, INHBA, BCAT2, ERRFI1, ADAM9, TNFRSF10D, SYNPO2L, ENG, S100A3, ZBTB4, SERTAD4, IPPK, PLIN2, C6, PDLIM2, HEY1, CLIC4, LSM10, TMCC3, GPR32, SDF2L1, PKP2, OSMR, IL37, NRIP1, B4GALNT2, SLC17A5, NLRP7, STRN, NFKBID, NR2C1, KRT23, ZNF175, PREP, EPHX3, SCARB1, NUFIP2, LIN54, TMEM220, ABAT, SLC68A1, TMT1B, SMIM43, NEK6, TOR1B, CLTC, TRPV6, USP46, EFHD2, FOXRED2, DESI2, PKM, COIL, IFT25, TSC22D2, SPTLC3, PADI1, ICOSLG, KIF2A, DYNLL1, DOCK8, HSPA9, FAM184A, FAM13C, CKMT2, TNFAIP2, SYT17, MAGEA11, LDHA, MID1, GSTZ1, ACE, FABP4, CPOX, ARMH4, AVL9, BMPR2, LAIR2, ADIRF, SERTAD2, MIDEAS, DNASE2, LIN37, GCLM, RAB39A, TECR, AKAP13, YWHAZ, NPC1, GRHL1, F11R, INHA, FBN2, PAM, MOB3C, COMP, EIF4H, CALM2, GSE1, MSRB2, SLC60A2, IDE, LSR, GABARAPL1, PHACTR2, CSNK2A2, LHX2, FOXJ2, TNIP2, AGPAT5, KRT17, ERCC6, BCAR3, ISLR2, HK1, HACL2, NPNT, PPP1R12C, GSTK1, SRXN1, CNPPD1, WWC1, ANK3, ATP1A1, RCAN1, TSC22D1, CNOT8, TXNRD1, ADSS1, UBALD2, FAM20B, CP, PRRG1, IGSF3, KCTD10, EEPD1, FXYD3, CSNK1E, SHC3, SMURF2, AP3S1, NARF, DACH1, EIF4A3, TGM1, PIM2, SNX12, PIK3AP1, PRKCH, EML4, GADD45G, ZNF331, KLF11, SFXN3, ZMYND8, ARSK, TMEM179B, TREM1, LY6D, SLC35A2, ITPRIP, GPR146, ADAMTSL1, CYTH3, HNRNPA0, MLPH, GSTA3, PIGX, FSTL3, RRAGC, SRSF9, COL17A1, DNAH11, KYAT1, PLPP5, MYOF, GPER1, ABCC2, HILPDA, CCSAP, TGM2, CST6, GPT2, MAFG, POFUT4, DDR1, FOXN3, ABHD3, KMT2E, EPHB3, ANG, RDH10, RGS16, MAP2, ARRDC3, MAD2L2, SAV1, NEURL1, PDE5A, POSTN, RAB25, ANO1, SNX33, SLC9C2, MB21D2, DDIT4, FRMD4A, FKBP8, KCTD4, CRCT1, QPCT, TMCC2, TMEM139, SLC11A2, PFKFB4, PRKAR1A, LONRF2, PDE7B, SLAMF1, MTSS2, DOCK1, G6PC3, SMARCA1, TPBG, RAB15, LEP, FAM120A, FAM43A, LRIG3, PDCD4, AKIP1, SEMA3D, LANCL1, NT5E, INPP5B, RANBP10, APOL4, CBR1, NOX1, KRT19, DNAJB6, EML2, AIG1, TACC1, NEK11, ARPC5, HK2, LRRC32, ACSS1, SLC20A1, SPOCK2, STK11IP, PTBP3, TNR, GLUL, TRIM14, RBBP4, KCNK1, AKAP12, CARD16, RNF24, GALE, NEDD4L, ZC2HC1A, CLEC1A, KRT15, PRRG4, HSD17B1, ELL2, ASB2, SYN3, P2RY2, FAR2, PTPN1, NDRG1, PLPP3, EFHD1, ITPRID2, PATJ, LRRC42, PAPPA2, JUNB, CEP72, RNF19A, ESRP1, FLT1, SLC18B1, DEPP1, KCNK5, EDEM2, CHRNE, GBE1, SLCO4A1, CRH, PAWR, NOCT, CPLANE1, GSK3B, ZBTB2, AKR1B1, ALKBH5, EBI3, MTUS1, H2BC21, NFKBIA, NNAT, C6orf89, CSF2RB, JUP, UBB, MED12L, PRKD3, RARRES1, SIRT7, HDHD2, RASL11B, MLH1, ICA1, ELK1, PTGIS, NAGK, HLA-E, CERS4, HECA, PIK3CB, CALM1, STK24, PNRC2, LRATD2, TRAM1L1, HMGB3, GNPTG, MRI1, KLHL3, CYP8B1, GCNT4, RAPH1, RASEF, MOB3A, TRPM6, ARLN, PJA1, VCP, PLAAT2, DYRK2, GALK1, SOX6, SFR1, MBD2, PTHLH, LYPD3, TUBA4A, STON2, DUSP4, SMCR8, CELSR1, SCMH1, HEXB, MAP3K9, CEBPA, ANXA6, MYO1A, DDX5, CEBPG, CACNA1D, SLC28A1, SDF4, CRKL, CX3CR1, ANKFY1, SLC2A5, PRSS8, YPEL4, BHLHE40, SCNN1G, PAK2, LBH, SLC16A3, LEPROTL1, SUPT7L, ASAH1, SARAF, NANS, MTHFD1L, STEAP3, EPHB4, KIT, VTCN1, PLAAT3, REEP4, SOD1, DYNC2I1, TPI1, PRRG3, OR51B2, ANXA5, GREM2, TMEM102, APIP, SLC2A12, PHYHIP, AP1M2, SEMA7A, SMPDL3A, TLCD5, GAP43, MGAT5, MTFP1, ADCY7, CHST10, MAGEA6, LRRC8A, LACTB, CSHL1, RNF150, TSPAN3, CYREN, KCTD3, SEC22C, ARHGEF4, GMPR2, HTRA1, HS6ST1, SUV39H1, FHL2, PIP4K2A, MTMR4, ILF2, MFF, KLHL42, RRS1, LIMCH1, TMEM38B, DONSON, SLC35A3, BRWD3, NECTIN4, SERPINB9, DDA1, SLC10A1, KATNIP, SWAP70, SEC23A, TKT, CCDC50, UPK1B, FGF9, HES1, HADHA, CRYAB, ITGA5, PSEN2, PTPN12, RAB17, KDM3A, BICD2, HINFP, GAPDH, OCRL, KLRD1, CLDN1, C11orf68, GPX3, COQ9, TES, CRLF3, CAPN11, TMEM59, CDYL2, VMA22, DLX5, SLC2A3, EAF1, SAR1A, ERP44, NAXD, PPEF1, NSMAF, HMGN2, WDR91, SNX9, MEF2A, ST3GAL4, RBM3, CCNB3, ACP3, LTBP1, CSRNP1, ATRN, KCNMB4, PFKL, PPL, FGD6, SPRY3, MS4A4A, ESRRG, SYNJ2, C12orf75, PLOD2, IPO13, CYP4V2, HEXA, POU6F2, AIF1L, CHPF, PLEKHA1, PPP2R5A, TBC1D9, MAN1C1, BHLHE41, EPHB6, MIF, APBB3, SPESP1, GLIS3, TRIM40, PMAIP1, ANXA4, IGSF8, AMPD3, CAP2, DSN1, PLCXD2, ADAM32, GSTA4, DDIT4L, PFKP, LIMD1, PCCB, CCDC127, PROM2, P4HA1, AFMID, KCNIP3, DNM2, AMOTL2, LCP1, RMC1, DSP, GPR17, ABCD3, STRADA, FAM124B, STK17B, CARHSP1, FKBP2, RBM22, P3H2, FPGS, GSDMB, LYN, FANCE, ERGIC1, ADORA2A, RIN2, CYB561A3, SLC6A8, SEMA6A, MRS2, MXI1, ATP9B, POLR2H, PPP1R35, GRHL3, ABCA1, CPEB4, B3GNT2, MTCH2, TBC1D22A, TMEM168, RMDN3, NFE2L2, SLC2A14, FAM156A, GUCA2A, MICAL3, HCAR2, PFKFB3, SIGLEC6, PTPRR, IL27RA, FAM120AOS, ERO1A, GSN, SREBF1, ATG7, PLEKHA6, ATG12, OXSR1, BAD, NEBL, CDKN1B, ALPK3, RETREG1, EZR, LRP2BP, SLCO2B1, MAML2, CNNM4, IL36RN, BCL6, HPS3, ANKRD37, HTRA4, PSMD8, VAMP8, TMPRSS3, DCP2
